Source: Rummagene, which extracts columns of genes from supplementary tables. Genes are given as human symbols even where the study used another organism, and not in the table's order.

Genes (13): ALG3 B3GNT3 EXT1 EXT2 GALNT14 GALNT2 GALNT5 GALNT6 HUWE1 MARCHF8 TFRC UGDH YAP1
Column: antioxidants-14-01077.nxml-Table_1-Gene_or_Protein

Paper: PMC12466758
